Paper: PMC11087488
Source: Rummagene, which extracts columns of genes from supplementary tables. Genes are given as human symbols even where the study used another organism, and not in the table's order.

Column: 41598_2024_Article_56900.nxml-Table_2-Ensembl_gene_ID
Genes (22): CLDND1, SYNPO, CACNG6, CRHBP, SYT16, MAGI1, RRM2, HES4, SLC4A5, SLCO5A1, ABTB3, RNF182, GPR37L1, ITM2A, CA14, MMP24, TUBB6, BLOC1S3, EOGT, GRIP2, RGPD1, PTPN20

Column: 41598_2024_Article_56900.nxml-Table_2-Gene_symbol
Genes (17): MAGI1, ITM2A, CLDND1, PTPN20, RGPD1, SLCO5A1, CACNG6, GRIP2, BLOC1S3, RNF182, SYT16, CA14, HES4, EOGT, ABTB3, GPR37L1, SLC4A5
